Paper: PMC12847836
Source: Rummagene, which extracts columns of genes from supplementary tables. Genes are given as human symbols even where the study used another organism, and not in the table's order.

Column: 41419_2025_8335_MOESM2_ESM.docx-0-Gene
Genes (13): GALNT18, GCAT, CYGB, RDH12, MT-ND1, GALNT10, PLA2G7, TPH1, HPSE, PLA2G4C, OLAH, MT-CYB, LARGE1
